Gene lists read by software from the paper's tables and supplementary files (Rummagene). Names were converted to human gene symbols, whatever the organism studied; row order is not kept.

Genes (25): TRIM62 TRIM52 TRIM59 TRIM29 TRIM24 TRIM65 TRIM27 TRIM44 TRIM9 MEFV TRIM11 TRIM6 TRIM47 TRIM14 TRIM67 TRIM56 TRIM37 TRIM21 TRIM22 TRIM31 TRIM69 TRIM72 TRIM32 TRIM45 TRIM28
Column: ijms-27-01135.nxml-Table_2-Condition_Pathology

Genes (7): TRIM28 TRIM3 TRIM21 TRIM13 TRIM32 TRIM31 TRIM8
Column: ijms-27-01135.nxml-Table_2-TRIM_Protein

Genes (11): TRIM32 TRIM47 TRIM24 TRIM38 TRIM28 TRIM14 TRIM21 TRIM56 TRIM41 TRIM72 TRIM45
Column: ijms-27-01135.nxml-Table_1-CellularCompartment

Paper: PMC12897743
